Gene lists read by software from the paper's tables and supplementary files (Rummagene). Names were converted to human gene symbols, whatever the organism studied; row order is not kept.

Genes (23): ABCD2 ACVR2B ADORA2A ALPK3 BAAT BDNF BEST1 CRLF1 DDTL EPHA3 FABP1 GABRA4 GPC1 HABP2 KCNJ5 MATR3 OOEP PDXP SMPD3 TMEM185A YJEFN3 ZNF114 ZNF254
Column: 432_2024_5639_MOESM1_ESM.docx-1-GeneName

Genes (29): BCAS1 BSN CAND2 CFH CLCNKA CNTN4 COX20 CXCL8 DDC DLG3 EFHD1 GC GDA H2AC6 H2BC5 IGDCC3 LYZ NDRG1 NDUFC2-KCTD14 NID2 PPM1K RGCC SAMD12 SEMA6B SLC6A14 SSC4D ST6GALNAC3 TMEM59L ZBED6
Column: 432_2024_5639_MOESM1_ESM.docx-1-GeneName_1

Genes (26): ADH6 ALOX12B ARHGAP23 CA14 CD68 COL2A1 DCHS1 DKK1 ERFE FGF17 FREM2 HJV KCNJ3 LGR5 METTL24 MUC13 MYLK3 OLFM3 PARM1 PGC PHYHIPL PIGZ SSUH2 STC2 SYNDIG1L TENT5C
Column: 432_2024_5639_MOESM1_ESM.docx-1-GeneName_2

Paper: PMC10924746
